Paper: PMC8804362
Source: Rummagene, which extracts columns of genes from supplementary tables. Genes are given as human symbols even where the study used another organism, and not in the table's order.

Column: DataSheet1.docx-2-Gene_Symbol
Caption: Click here for additional data file
Genes (104): ADAMTS1, ADM, AMPD1, AMTN, ARRDC3, ATF3, BCL3, BHLHE40, BIRC3, BMP2, CCL7, CCN1, CDKN1A, CITED4, CLASP2, CLDN1, CSF2, CSF3, CX3CL1, CXCL13, CXCL2, CXCL3, CXCL8, DDIT4, DEPP1, DNAL1, DUSP5, EGR1, EHD1, EXT1, FANK1, FJX1, FOXC2, GBP3, GDPD1, GK, HBEGF, HIVEP2, HOXA11, ICAM1, ID1, IER3, IL1A, IL1B, IRAK2, IRF1, ITPKC, IZUMO1, KALRN, KDM6B, KITLG, KLF7, LGALSL, LRIG1, MAP3K8, MED21, MTCP1, NFKB1, NFKBIA, NFKBID, NOCT, NR4A1, NR4A2, NUAK2, PABPC4L, PLAU, PLPP3, PPP1R15A, PPP1R15B, PTCD3, PTX3, REL, RHOB, RIPK2, RNF19B, RPGRIP1L, S100A3, SAMD4A, SAV1, SERPINB2, SIRT1, SLC7A2, SNX5, SOX7, SPRY1, SPRY4, TGFB3, TMEM217, TNFAIP2, TNFAIP6, TNFRSF9, TRAF1, TRAK2, TRIB1, TTC31, TXNIP, USP12, VCAM1, VEGFA, ZBTB10, ZC3H12C, ZFP36, ZNF57, ZNF792
